Paper: PMC11401918
Gene lists read by software from the paper's tables and supplementary files (Rummagene). Names were converted to human gene symbols, whatever the organism studied; row order is not kept.

Column: 41467_2024_52470_MOESM4_ESM.xlsx-SD2-Unnamed_4
Genes (7): FCGR2B, FCGR3B, HLA-DQB1, HLA-DRA, IKZF3, ITGAX, MTA1

Column: 41467_2024_52470_MOESM4_ESM.xlsx-SD4-Unnamed_10
Genes (7): FCGR2B, FCMR, GSDMB, IKZF3, IL5RA, ORMDL3, ZPBP2
